Paper: PMC2891355
Source: Rummagene, which extracts columns of genes from supplementary tables. Genes are given as human symbols even where the study used another organism, and not in the table's order.

Column: NIHMS183698-supplement-Table_S10.xls-Sheet1-Table_S10
Caption: and interferon pathways, and the latter were strongly correlated with IL-12A and IL-21 responses (**Table S10**)
Genes (15): CCL2 CXCL10 ECM1 EIF2AK2 FCER1A GZMB IL12A IL13 IL15 IL21 IL5 KRT4 PML PRF1 SPRR3
